Paper: PMC9929559 (part 1 of 6)
Source: Rummagene, which extracts columns of genes from supplementary tables. Genes are given as human symbols even where the study used another organism, and not in the table's order.

Column: NIHMS1870531-supplement-8.xlsx-YoungIPA-Unnamed_4
Caption: as AMPK, PI3K/AKT, and unfolded protein response lost rhythmicity with age (Figure 5A and **Table S6**)
Genes (188): AAAS, AARS1, ABCB8, ABHD5, ACAA1, ACACA, ACKR3, ACLY, ACMSD, ACO2, ACOT11, ACP6, ACSL1, ACTG1, ACVR1B, ADAM11, ADCY5, ADIPOQ, ADRA1A, ADRB3, AFDN, AGPAT2, AHCYL1, AK4, AKT1S1, ALAS1, ALK, AMDHD2, AMT, ANAPC2, AOC3, AP1M1, AP2A2, APEX1, APH1A, APLN, APOD, APRT, AR, ARCN1, ARHGEF7, AS3MT, ASL, ATIC, ATP2A2, ATP6V0A2, AZIN2, B3GALT6, BAD, BAIAP2, BCAR1, BCAT1, BMAL1, BMP7, BTRC, CALR, CAMK2G, CASP6, CAV1, CCND1, CCND3, CD19, CD22, CDA, CDH1, CDK18, CDK5, CDKN1A, CELA1, CES1, CFD, CITED2, CKB, CNOT9, CNTFR, COL13A1, COMT, CR2, CREB1, CRK, CSE1L, CSGALNACT1, CSNK1G2, CSTF2, CTNNB1, CYP27B1, CYP46A1, CYP4F3, DBT, DDC, DDX46, DHCR7, DHPS, DHRS3, DHTKD1, DNAJA1, DNAJC3, DXO, DYRK1B, ECI2, EFNB1, EIF2A, EPM2A, ERBB3, FAAH, FADD, FASN, FBP2, FCGR2B, FGFRL1, FOXO1, GALK1, GATM, GDA, GJB2, GLRX, GLS, GLUL, GNA12, GNPDA1, GSTM4, GTF2H2, GTF3C2, HACD2, HEXD, HLA-E, HMGA1, HSD3B1, HSP90AA1, IDI1, IFNLR1, IGFBP3, INPP1, INPP5B, IRAK2, ITGB6, LBR, LEP, LIPT1, LSS, MAP1LC3B, MAP2K3, MAP3K5, MAPK12, MAT2B, MMP15, MOCS3, MSH2, MTHFD1L, MTR, NADSYN1, NAGK, NAMPT, NBN, NCK2, NEK7, NMI, NMRK1, NT5E, OPLAH, PABPC1, PAOX, PCYT1A, PGAM1, PI4K2A, PIK3C3, PLA2G12A, PLAU, PNP, POLR1B, PPAT, PPCDC, PPOX, PRKACB, PSAT1, PTGIS, RORC, RSAD2, SAT2, SCD, SDSL, SH2B3, SHMT1, SPTSSA, SQLE, TP53, TXNRD1, UAP1

Column: NIHMS1870531-supplement-8.xlsx-YoungIPA-Unnamed_5
Caption: as AMPK, PI3K/AKT, and unfolded protein response lost rhythmicity with age (Figure 5A and **Table S6**)
Genes (206): ABHD16A, ACACB, ACOT4, ACSL5, ACTG1, ACVR1B, ADAMTS15, ADCY5, ADD3, ADGRA3, ADRA1A, ADRA2B, ADRB3, AFDN, AGPAT2, AGTRAP, AHCTF1, AHCYL2, AIFM2, AKAP1, AKT1S1, ANAPC2, ANAPC4, AP1M1, AP1S1, AP2A2, AP2M1, APEX1, APH1A, APLN, APOD, APPL2, AQP3, ARCN1, ARF3, ARHGAP24, ARHGAP26, ARHGAP5, ARHGEF16, ARHGEF7, ATG14, ATP1A1, ATP2A2, ATP2C1, ATP6V0A2, ATP6V1D, AVPR1A, AZIN1, B3GALT6, BACH1, BAD, BCAR1, BEX1, BMAL1, BMP7, CAMK2G, CANX, CASP6, CAV1, CBLC, CCND1, CCND3, CD19, CDA, CDC42BPA, CDH1, CDH13, CDK19, CDK5, CDKN1A, CES1, CFD, CHMP2A, CHRNA7, CLDN1, CLOCK, CMPK2, COL13A1, COL19A1, COMT, CPT1A, CREB1, CRK, CS, CSGALNACT1, CSNK1G2, CSTF3, CTNNB1, CTSA, CXCL12, CYFIP2, DAPK1, DBT, DDC, DHRS3, DHX15, DLAT, DLL1, DMAC2L, DNAJB11, DNAJC3, DOHH, DOK4, DUSP1, E2F2, ECHDC1, EFNA1, EGLN3, EIF2A, EIF3B, ENTPD7, EPHA1, EPRS1, ESR1, FAAH, FADD, FASN, FBP2, FCGR2B, FGFR3, FICD, FMO4, FOXO1, FZD6, GABRB3, GLDC, GLRX, GLS, GNA12, GNAI1, GNPDA1, GRIN3A, H1-0, HACD2, HDAC11, HEXD, HLA-E, HMGA1, HSP90AA1, HSP90AB1, HSPA5, HTRA2, IDI1, INPP5B, INPP5K, ITGA6, KPNA1, LARGE1, LBR, LEP, LIPE, LRAT, MAP2K3, MAP2K6, MAP3K5, MAPK12, MAPK14, MET, MICAL2, MSH6, MSMO1, MTHFR, NCSTN, NFATC3, NMRK1, NPR3, NR2F6, NT5E, OGA, PABPC4, PARP10, PDCD4, PGAM1, PI4K2B, PIK3C3, PIK3R2, PLA2G12A, PLA2G5, PLD1, PNP, POR, PPAT, PPM1L, PPOX, PRIM1, PRKACB, PRKAG3, PRKAR2B, PSMD11, PXYLP1, RASD2, RPA2, SAT2, SHMT1, SNTA1, TAF1, TBXAS1, TFPI2, TK2, TSHR, TUBA1C, TUBA8, TXNRD3, UAP1, XRCC1, XYLT1

Column: NIHMS1870531-supplement-8.xlsx-YoungIPA-Unnamed_6
Caption: as AMPK, PI3K/AKT, and unfolded protein response lost rhythmicity with age (Figure 5A and **Table S6**)
Genes (190): ACSL1, ADCY5, ADGRA3, ADGRL1, ADIPOQ, ADRA1A, ADRA2B, ADRB3, AFG3L2, AKAP1, AKAP10, AKT1S1, ALAS1, ANAPC4, ANGPTL4, AOC3, AP1S1, AP2A2, AP2M1, APEX1, APOL6, AQP8, ARHGAP26, ARHGAP5, ARHGEF16, ARHGEF7, ATP1A2, ATP2A2, ATP6V1D, BAD, BAIAP2, BCAR1, BMAL1, BMP7, BOD1, BTRC, CALR, CAMK2G, CAV1, CCND1, CCND3, CD19, CDH1, CDK18, CDK5, CDKN1A, CES1, CGN, CHMP6, CITED2, CLDN10, CLIP1, COL19A1, COL27A1, CPT1A, CR2, CREB1, CRK, CTNNB1, CTPS2, CXCL12, CYP24A1, CYP2J2, DAPK1, DBT, DDC, DHRS3, DHTKD1, DLL1, DLL4, DNAJA1, DNAJB14, DNM1L, DPP9, DXO, E2F2, E2F6, EDNRB, EEF1AKMT2, EFNB1, EIF3B, EIF3F, ENOX1, EPHA1, ERBB3, ESR1, FABP7, FADD, FASN, FCGR2B, FGFR3, FGFRL1, FOXO1, FSCN1, FZD6, GABRB3, GCGR, GLUL, GNA12, GNAI1, GRIN3A, GSTM4, HDAC5, HLA-E, HLCS, HP1BP3, HSP90AA1, HSP90AB1, HSP90B1, HTRA2, IARS1, ID2, IFNLR1, IGFBP1, INPP5B, INPP5K, IRAK2, ITGA6, ITGA8, KPNA4, LBR, LDAH, LDLR, LEP, LIPE, LPCAT3, LRRC8B, LSS, MAP2K3, MAP2K6, MAP3K5, MAP3K6, MAPK12, MAPK14, MET, MICAL2, MPPE1, MTR, NAGK, NCK2, NEK7, NFATC3, NME4, NPR3, NSDHL, NT5E, OGA, ORAI1, PAPOLA, PARP10, PARP16, PDGFC, PIK3C3, PIK3R2, PIP4K2C, PLA2G12A, PLA2G5, PLA2G6, PLAU, PLCB1, PLRG1, PNP, PNPLA7, PPP2R1B, PRKACB, PRKAR2B, PRKN, PSMD2, PTEN, PTK2, RAC1, RASD2, RDH10, RFC2, RORA, RSAD2, SLC27A4, SLC6A4, SRD5A1, TAF9B, TBXAS1, TDRD7, TNFSF10, TP53, TRADD, TUBA4A, TUBA8, XPA, XYLT1, XYLT2

Column: NIHMS1870531-supplement-8.xlsx-YoungIPA-Unnamed_7
Caption: as AMPK, PI3K/AKT, and unfolded protein response lost rhythmicity with age (Figure 5A and **Table S6**)
Genes (186): ACSL5, ADGRL1, ADIPOQ, ADIPOR2, ADRA1A, ADRA2B, ADRB3, AKAP1, AKAP10, AP2A2, AP2M1, APEX1, ARF3, ARHGAP5, ARHGEF7, ASXL3, AVPR2, BAD, BAIAP2, BCAR1, BHLHE40, BMAL1, BMP7, BNIP3, CA3, CALR, CANX, CASP6, CAV1, CCND1, CCND3, CD19, CDCA8, CDH1, CDK5, CDKN1A, CDT1, CELA1, CITED2, CLCN3, CLDN1, CLDN12, CLTB, COL27A1, COL4A3, COQ8A, CPT1A, CPT2, CR2, CREB1, CRK, CSNK1G2, CTNNA2, CTNNB1, CXCL12, CYP27B1, CYP2J2, DAPK1, DGAT2, DHPS, DLL4, DMPK, DNAJA1, DNAJA2, DNAJB6, DTX4, E2F2, E2F6, EBF1, EGLN3, EIF3F, EIF4B, EIF4EBP2, ENTPD7, EPHA1, EPHA7, EPM2A, ERBB3, ESR1, EXOC1, FAAH, FAAP100, FADD, FASN, FGFR3, FGFRL1, FICD, FLOT2, FMO4, FOXO1, FZD6, GABRB3, GNA12, GNAI1, GRIN3A, H1-0, HDAC6, HLA-E, HNRNPD, HSP90AA1, HSP90AB1, HSP90B1, HSPA5, HTRA1, HTRA2, ID3, IDH3A, IGFBP3, INPP5K, IRAK2, ITGA6, ITGA8, ITGB6, KLF11, LEP, LIPA, LPGAT1, LRAT, LRRC8D, LSM14B, LSS, MAP2K3, MAP2K6, MAP3K5, MAP3K6, MAPK12, MAPK14, MAPK15, MAT2B, MSMO1, MYH14, NAT8, NBN, NCOA3, NCSTN, NEIL2, NFATC3, NME7, NOCT, NTRK2, PABPC4, PARP16, PDE1A, PDGFC, PIK3C3, PIK3R2, PLA2G12A, PLA2G5, PLA2G6, PLCB1, PLCL2, PNPLA3, PNPLA7, POR, PPM1L, PPP2R3A, PRKACB, PRKAG3, PRKAR2B, PRPF19, PSMD3, PTEN, PTK2, PXYLP1, RAC1, RASD2, RDH10, RFC5, RORC, SHMT1, SLC2A4, SMO, SOS2, SRD5A3, SURF1, THEM4, TIPARP, TNFSF10, TNFSF15, TP53, TUBA8, UCHL1, VPS36, WEE1, XPO1, XYLT2

Column: NIHMS1870531-supplement-8.xlsx-YoungIPA-Unnamed_8
Caption: as AMPK, PI3K/AKT, and unfolded protein response lost rhythmicity with age (Figure 5A and **Table S6**)
Genes (163): ADIPOR2, ADRA1A, ADRA2B, AKAP10, ANAPC2, AP2M1, APEX1, ARHGEF7, ATG14, ATP2A2, BAD, BAIAP2, BCAR1, BHLHE40, BTRC, CAMK2G, CAV1, CCND1, CD19, CD22, CDH1, CDKN1A, CDKN2C, CENPL, CGN, CHRNA7, CLDN1, CLDN10, CLDN8, CLOCK, CLTB, CMPK2, COL4A3, COL4A4, CPLX2, CPT2, CREB1, CRK, CSNK1G2, CTNNA2, CTNNB1, CTSA, CXCL12, CYP2J2, DCAF6, DHRS3, DMAC2L, DNAJA4, DNAJB11, DNAJB9, DOHH, DUSP1, E2F2, E2F6, ECI2, EFNA1, EIF4EBP2, EIF4G1, ELMO3, EPM2A, ESR1, EXOC3, FGFR3, FGFRL1, FHIT, FMO4, FOXO1, FZD6, GLUL, GNA12, GNAI1, GRK6, GSTM4, HDAC11, HLA-E, HOMER1, HSP90AA1, HSP90AB1, HSP90B1, HTRA2, ID2, IGFBP1, IGFBP4, ITGA6, ITGB6, KCNJ1, LARGE1, LDLR, LEP, LIPE, LPAR2, LPCAT3, MAP2K3, MAP2K6, MAP3K5, MAP3K6, MAPK12, MAPK14, MAPKAPK2, MBOAT7, MCM7, MET, MSH2, MSMO1, MTR, MYO5C, NADSYN1, NCOA3, NCOA4, NCOR1, NCSTN, NFATC3, NGEF, NME4, NOX4, NSDHL, NTRK2, PABPC1, PCK1, PDE7B, PDGFC, PIK3C3, PIK3R2, PIP4K2C, PLA2G5, PLA2G6, PLCB1, PLCL2, PNKP, PNPLA3, PPARG, PPM1L, PPP2R1B, PPP2R5E, PRKACB, PRKAR2B, PRMT5, PSAP, PTEN, PTGER3, PTK2, RAC1, RASD2, RHOBTB1, RNF111, SGK1, SLC25A13, SLC27A4, SLC2A2, SLC2A4, SMO, SOS2, TNFRSF10A, TNFSF10, TP53, TUBB2A, UBA6, VARS2, WWP2, XPO1, XYLT1, YWHAQ, ZNF346

Column: NIHMS1870531-supplement-8.xlsx-YoungIPA-Unnamed_9
Caption: as AMPK, PI3K/AKT, and unfolded protein response lost rhythmicity with age (Figure 5A and **Table S6**)
Genes (163): ADRA2B, ADRB3, ANAPC4, AP2A2, APEX1, APOD, ATP2A2, BAD, BCAR1, BMP7, CAMK2G, CASP6, CAV1, CCND3, CD22, CDH1, CDH13, CDKN2C, CDKN2D, CHRNA7, CIAO1, CLDN1, CLDN10, CLDN12, COL13A1, COL4A4, COL6A5, CREB1, CRK, CSNK1G2, CTNNA2, CTNNB1, CTSF, CXCL12, DAPK1, DKK2, DLAT, DNAJB11, DNAJB14, DNAJC11, DNM1L, DUSP1, DUSP11, DUSP9, E2F6, EFNB1, EIF2A, EIF4G1, EIF4G2, EXOC6, FADD, FCGR2B, FGFRL1, FHIT, FICD, FOXO1, FZD6, GABRB3, GJB2, GNA12, GNAI1, GRIN3A, GSTM4, HDAC11, HDAC5, HLA-E, HSP90AB1, HSP90B1, HSPA5, HTRA2, IDE, IGFBP1, IGFBP6, INPP5B, ITGA6, ITGA8, ITGB6, KPNA1, LARGE1, LEP, LPAR2, LPGAT1, LRRC8B, MAP2K3, MAP2K6, MAP3K5, MAP3K6, MAPK12, MAPK14, MAPK15, MAPKAPK2, MCM9, MERTK, MET, MINK1, MSH6, NAMPT, NBN, NCK2, NCKAP1, NCOR1, NCSTN, NEK2, NFATC3, NME7, NPR3, NR1H4, NSDHL, NTRK2, PABPC4, PAPOLA, PARP10, PDE9A, PDGFC, PIK3C3, PIK3R2, PLA2G12A, PLA2G6, PLCB1, PLCL2, PLD1, PLK3, PNPLA3, POLG, POR, PPARG, PPP2R1B, PPP2R3A, PRKACB, PRKAG3, PRKAR2B, PRMT5, PTGIS, PTK2, RAB34, RAB5B, RAC1, RASD2, RASGRP1, RCOR1, RDH10, RHOC, RORA, RPA2, RRM2B, SAV1, SLC27A4, SLC2A4, SMO, SOS2, SQLE, TAB2, TNFSF10, TP53, TRADD, TUBB4B, TXNRD1, UNC5C, WARS1, WNT5B, XYLT2, YWHAQ, YWHAZ

Column: NIHMS1870531-supplement-8.xlsx-YoungIPA-Unnamed_10
Caption: as AMPK, PI3K/AKT, and unfolded protein response lost rhythmicity with age (Figure 5A and **Table S6**)
Genes (146): ADRB3, AK2, AP1M1, APEX1, ARHGEF16, AVPR2, BMP7, CAMK2G, CAND1, CAV1, CBX2, CCND1, CDH1, CDKN2D, CIART, CLDN10, CLDN12, CLDN8, CLIP1, CLOCK, CLTB, COL19A1, COL6A5, COL6A6, CREB1, CTNNB1, CXCL12, CYFIP2, DAPK1, DBT, DDX5, DMPK, DNAJA1, DNAJB14, DNAJB6, DNAJC28, DNM1L, DUSP9, DYNC1LI1, E2F2, EBF1, EIF2A, EIF4G2, EIF4G3, EPHA1, ESR1, FGFR3, FOXO1, FXN, FZD6, G3BP1, GLS, GNA12, GNAI1, GTF2H2, HDAC11, HDAC5, HDAC6, HSP90AA1, HSP90B1, ID2, IGFBP3, INPP5B, INPP5K, IRAK2, ITGA6, ITGA8, ITGB6, KPNA4, LDB1, LEP, LIPE, LPIN3, LRRC8D, MAP2K3, MAP2K6, MAP3K5, MAP3K6, MAPK12, MAPK14, MAPK15, MERTK, MET, MMP15, MPPE1, MYLK3, NAPRT, NBN, NCK2, NFATC3, NFIL3, NOX4, NPR3, NR1H2, NTRK2, NUDT5, PARN, PARP16, PCK1, PDE1A, PDGFC, PHKG2, PIK3C3, PIK3R2, PLA2G12A, PLA2G5, PLCB1, PLCL2, PLK5, PNPLA3, PNPLA7, POR, PPARD, PPARG, PPM1L, PPP2R3A, PPP2R5E, PRIM1, PRKACB, PRKAR2B, PRKN, PTEN, PTK2, RAC1, RASD2, RFC2, RHOBTB1, RHOT1, RORC, SMO, SOS2, SQLE, TAMM41, TBXAS1, TNFSF10, TP53, TRADD, TRPT1, TUBA8, TXNRD3, UBQLN1, WNT5B, XPA, YARS1, YWHAQ, YWHAZ

Column: NIHMS1870531-supplement-8.xlsx-YoungIPA-Unnamed_11
Caption: as AMPK, PI3K/AKT, and unfolded protein response lost rhythmicity with age (Figure 5A and **Table S6**)
Genes (131): AK4, AP1S1, APEX1, ARHGEF7, AVPR1A, BAD, CAMK2G, CASP6, CBX7, CDK5, CDKN1A, CIRBP, CLDN12, CLDN8, CLOCK, COL27A1, COL6A6, CPT1A, CREB1, CRK, CSTF2, CXCL12, CYP2J2, DKK2, DLL1, DNAJA2, DNAJB6, DNAJB9, DNAJC3, DNM1L, E2F2, E2F6, EDNRB, EEA1, EIF2A, EIF4EBP2, EIF4G3, EPHA7, ESR1, ETV5, FABP4, FASN, FCGR2B, FKBP4, FZD6, GLS, GLUL, GNA12, GNAI1, GRIN3A, GRK6, HACD2, HDAC11, HDAC5, HDAC6, HIF3A, HLA-E, HSP90AA1, HSP90AB1, HSPA5, IGFBP3, IGFBP6, INPP5K, ITGA6, ITGB6, JAM3, LAMC3, LIPE, LPCAT3, MAP2K3, MAP2K6, MAP3K5, MAP3K6, MAPK12, MAPK14, MAPK15, MBOAT7, MET, MSH2, MYH14, NCSTN, NFATC3, NFIL3, NGEF, NMRK1, NPR3, NR1H4, ORAI1, PCK1, PDE1A, PDGFC, PIK3C3, PIK3R2, PLA2G12A, PLA2G5, PLA2G6, PLCB1, PLCL2, PLD1, PPARG, PPM1L, PPP2R1B, PPP2R5E, PRKACB, PRKAR2B, PRPF19, PSMD11, PTEN, PTK2, RAB11B, RAB5B, RAC1, RASD2, RFC2, RFC5, RHOC, RNF111, RPA2, SCD, SEMA4D, SLC10A2, SOS2, SOSTDC1, TEK, TIPARP, TNFSF15, TP53, TRADD, UBE2G1, XRCC1, YWHAZ

Column: NIHMS1870531-supplement-8.xlsx-YoungIPA-Unnamed_12
Caption: as AMPK, PI3K/AKT, and unfolded protein response lost rhythmicity with age (Figure 5A and **Table S6**)
Genes (114): AKT1S1, AVPR1A, AVPR2, CAMK2G, CCND1, CDH1, CHMP1A, CLDN8, CLOCK, COL4A3, CREB1, CRK, CSTF3, CTNNB1, DNAJA4, DNAJB9, DNAJC11, DNAJC30, E2F6, EIF4G1, FGFR3, FKBP5, FOXO1, FZD6, GNA12, GNAI1, GRIN3A, HDAC11, HDAC5, HDAC6, HLA-E, HSCB, HSP90AB1, HSP90B1, HTRA1, IGFBP3, INPP5B, ITGA6, ITGA8, ITGB6, KCNJ1, LAMC3, LEP, LPGAT1, LRAT, MAP2K3, MAP2K6, MAP3K6, MAPK12, MAPK14, MET, MMP15, MPPE1, MSH2, MSH6, MYH14, MYLK3, MYO5C, NCOA3, NCOA4, NEK2, NOX4, NR1H2, NT5E, NTRK2, ORAI1, P2RX4, PDE1A, PDGFC, PIK3C3, PIK3R2, PIP4K2C, PLA2G12A, PLA2G5, PLA2G6, PLCB1, PLCL2, PLD1, PLPP2, PNPLA3, PPARG, PPM1L, PPP2R1B, PPP2R3A, PRKACB, PRKAR2B, PRKN, PRP4K, PRSS23, PSMD2, PTEN, PTGER3, PTK2, RAB5B, RAC1, RAPGEF3, RASD2, RFC2, RFC5, RHOBTB1, RHOT1, SAT2, SCD, SDC4, SLC25A42, SLC51A, SMURF2, SOS2, TAB2, TNFRSF10A, TP53, TUBA1C, UBE2G2, ZW10

Column: NIHMS1870531-supplement-8.xlsx-YoungIPA-Unnamed_13
Caption: as AMPK, PI3K/AKT, and unfolded protein response lost rhythmicity with age (Figure 5A and **Table S6**)
Genes (121): AVPR2, CAB39, CAMK2G, CCND3, CDH13, COL4A4, CREB1, CRK, CTNNA2, CTNNB1, DNAJB11, DNAJC11, DNAJC28, DUSP1, EDNRB, EIF4G2, ERBB3, FABP3, FASN, FGFRL1, GABARAPL1, GNA12, GNAI1, GTF2H2, HDAC11, HDAC5, HDAC6, HLA-E, HSP90B1, IFNLR1, IGFBP4, INPP5K, IRAK2, ITGA6, ITGA8, ITGB6, LDLR, LEP, MAP2K3, MAP2K6, MAP3K5, MAPK12, MAPK14, MAPK15, MAPKAPK2, MBOAT7, MDP1, MERTK, MET, MKNK2, MMP15, MMS19, MSH6, MYCN, MYO5C, NBN, NCK2, NCOR1, NDEL1, NECTIN3, NFATC3, NOX4, NPR3, NR1H4, PARP10, PDE1A, PDE7B, PDGFC, PDXK, PIK3C3, PIK3R2, PIP4K2C, PLA2G5, PLA2G6, PLCB1, PLCL2, PLD1, PLIN1, PNPLA3, PPARD, PPM1L, PPP2R1B, PPP2R3A, PPP2R5E, PRKACB, PRKAG3, PRKAR2B, PRPF6, PRSS8, PSMD3, PTEN, PTK2, RAC1, RAP1GAP, RAPGEF3, RASD2, RDX, RFC5, RHOBTB1, RHOC, RORA, RRM2B, SCAND1, SLC25A13, SLC3A2, SMARCA2, SMO, SOS2, SPRY1, SREBF1, SURF1, TAB2, TIPARP, TNFRSF21, TNFSF10, TRADD, TUBA4A, UBE2L3, WASF1, WNT5B, XRCC1

Column: NIHMS1870531-supplement-8.xlsx-YoungIPA-Unnamed_14
Caption: as AMPK, PI3K/AKT, and unfolded protein response lost rhythmicity with age (Figure 5A and **Table S6**)
Genes (107): BCAR1, CAMK2G, CCND1, CDC14B, CDH1, CDK5, CDKN1A, COL6A5, CRY1, CTNNB1, CXCL12, DNAJB14, DNAJC3, DUSP1, EIF2A, EIF4G3, FABP4, FGFR3, FOXO1, GCGR, GLS, GNAI1, GRIN3A, HDAC5, HDAC6, HSCB, HSP90AA1, HSPA5, IDE, INPP5B, ITGA6, ITGA8, ITGB6, JAM3, LEP, MAP2K3, MAP2K6, MAP3K5, MAP3K6, MAPK12, MAPK14, MAPK15, MCM7, MDP1, MET, MKNK2, MMP15, MSH2, MTMR4, MYH14, NCK2, NCSTN, NECTIN3, NOX4, PARP16, PCBP1, PDE7B, PDE9A, PDGFC, PHKG2, PIK3C3, PIK3R2, PLA2G12A, PLA2G6, PLAU, PLCB1, PLCL2, PLD1, PNPLA3, PPARD, PPM1L, PPP2R1B, PPP2R3A, PPP2R5E, PRKACB, PRKAG3, PRKAR2B, PRP4K, PTEN, PTK2, RAC1, RASD2, RBM38, RHOBTB1, RHOC, RHOT1, RORC, SDC4, SLC10A2, SLC27A4, SLC2A2, SLC9A3, SMARCA4, SNW1, SOS2, SREBF2, STRADA, TAB2, TEK, TLK1, TNFRSF10A, TNFSF10, TNFSF15, TP53, TRADD, TUBA8, UBE2Q1

Column: NIHMS1870531-supplement-8.xlsx-YoungIPA-Unnamed_15
Caption: as AMPK, PI3K/AKT, and unfolded protein response lost rhythmicity with age (Figure 5A and **Table S6**)
Genes (111): CAMK2G, CCND1, CCRL2, CDK18, CDKN1A, COL6A6, CPLX2, CREB1, CRY2, CXCL12, DLAT, DNAJB6, DNAJC30, DUSP9, EFNA1, EIF2A, FABP7, FGFRL1, FZD6, GCGR, GLE1, GNAI1, GRIN3A, GTF3C2, HDAC6, HLA-E, HNRNPD, HSP90AA1, HSP90AB1, HSPA5, INPP5K, IRAK2, ITGA6, ITGA8, ITGB6, LPAR2, MAGIX, MAP1LC3B, MAP2K6, MAP3K6, MAPK12, MAPK14, MET, MMP15, MPDZ, MSH6, MTMR14, MTMR4, MYCN, MYH14, MYLK3, MYO5C, NCOA3, NEK2, NOCT, NOX4, NTRK2, ORAI1, PABPC1, PDE9A, PDGFC, PDK2, PIK3C3, PIK3R2, PLA2G12A, PLA2G5, PLCB1, PLCL2, PLIN1, PNPLA3, PPM1L, PPP2R1B, PPP2R3A, PPP2R5E, PRKACB, PRKAG3, PRKAR2B, PTEN, PTK2, RAB5B, RAC1, RASD2, RCOR1, RDX, RGS12, RHOBTB1, RHOC, RHOT1, SCNN1A, SEMA4D, SENP2, SGK1, SLC27A4, SLC2A2, SLC2A4, SNRNP70, SOS2, SREBF1, TAB2, TAF1, TFRC, THRA, TIMM17A, TNFSF15, TNNC1, TP53, TUBA1C, TUBB2A, TWF1, WEE1, YWHAQ

Column: NIHMS1870531-supplement-8.xlsx-YoungIPA-Unnamed_16
Caption: as AMPK, PI3K/AKT, and unfolded protein response lost rhythmicity with age (Figure 5A and **Table S6**)
Genes (89): CCND1, CCND3, CDK19, CFTR, CLIP1, CREB1, CTNNB1, DBP, DNAJB9, E2F2, EFNB1, FICD, FMO4, GNAI1, GRK6, GTF2H2, H1-0, HLA-E, HSP90AA1, HSP90AB1, HSP90B1, IFT57, IRF5, ITGA6, ITGA8, ITGB6, KLF11, LEP, MAP2K3, MAP3K5, MAPK12, MAPK14, MAPKAPK2, MCRS1, MTMR4, MYH14, MYLK3, MYO5C, NCK2, NCOA7, NFATC3, NME4, NOCT, NPR3, NUDT14, PDE1A, PDGFC, PICALM, PIK3C3, PIK3R2, PKIG, PLA2G5, PLA2G6, PLCB1, PLCL2, PLD1, PPARG, PPP2R1B, PPP2R3A, PPP2R5E, PRKACB, PRKAR2B, PTEN, PTK2, RAC1, RASD2, RHOBTB1, RHOC, RHOT1, RHPN1, SCAND1, SLC2A4, SLC2A5, SMO, SOS2, SRD5A3, SRSF1, SUMO3, TAF9B, TEK, THRSP, TNFRSF10A, TNFSF10, TP53, TRADD, TUBA4A, TUBB4B, WASF1, YWHAZ

Column: NIHMS1870531-supplement-8.xlsx-YoungIPA-Unnamed_17
Caption: as AMPK, PI3K/AKT, and unfolded protein response lost rhythmicity with age (Figure 5A and **Table S6**)
Genes (89): CCRL2, CDK5, CHRNA7, CR2, CRK, CXCL12, DNAJC11, DUSP1, E2F6, EDNRB, EIF4EBP2, EPHA1, FZD6, GNAI1, GSTM4, HDAC11, HSCB, HSP90AB1, HSP90B1, HSPA5, ITGA8, ITGB6, JAM3, LEP, MAP1LC3B, MAP2K3, MAP2K6, MAP3K6, MAPK12, MAPK14, MAPKAPK2, MTF1, MYO5C, NCOR1, NFATC3, NFIA, NME7, NOCT, NOX4, NRBF2, NTRK2, NUDT14, NUDT16, NUP107, PABPC1, PDGFC, PIK3C3, PIK3R2, PIP4K2C, PLA2G12A, PLA2G6, PLCB1, PLCL2, PPM1L, PPP2R3A, PPP2R5E, PRKACB, PRKAG3, PRKAR2B, PSMD11, PTEN, PTK2, RAC1, RASD2, RASGRP2, RCAN3, RHOC, RHOT1, RTKN, SCAND1, SLC16A1, SLC2A8, SLC3A2, SLC51A, SNW1, SOS2, STX16, TAB2, TBXAS1, TFRC, TNFSF10, TNFSF15, TP53, TRADD, TUBA8, TXNL4A, UCP1, WNT5B, YWHAQ

Column: NIHMS1870531-supplement-8.xlsx-YoungIPA-Unnamed_18
Caption: as AMPK, PI3K/AKT, and unfolded protein response lost rhythmicity with age (Figure 5A and **Table S6**)
Genes (85): CDKN1A, CPT1A, CREB1, CTNNB1, DNAJC3, DUSP11, EDNRB, EIF4EBP2, EPHA7, FGFR3, GNA12, HDAC5, HSP90AA1, HSP90B1, HSPA13, HSPH1, ITGB6, JAM3, MAP2K3, MAP2K6, MAP3K5, MAPK12, MAPK14, MAPK15, MAPKAPK2, MPPE1, NAMPT, NCK2, NCKAP1, NECTIN3, NFATC3, NFIB, NR2F6, NUDT14, NUDT16, NUDT5, NUP42, PCK1, PDGFC, PENK, PI4K2A, PIK3C3, PIK3R2, PLA2G12A, PLA2G5, PLCL2, PPARG, PPM1L, PPP2R1B, PPP2R5E, PRKACB, PRKAG3, PRKAR2B, PSMD2, PTK2, RAC1, RASD2, RASGRP1, RDX, RFC2, RHOBTB1, RHOT1, RPS27L, SCNN1A, SFRP1, SIRT7, SLC16A1, SLC2A2, SMO, SNW1, SOS2, SREBF2, TAB2, THEM4, TNFSF10, TOMM20, TP53, TUBA1C, TUBB2A, TXNRD1, UCP1, UGT8, WASF1, YWHAQ, YWHAZ

Column: NIHMS1870531-supplement-8.xlsx-YoungIPA-Unnamed_19
Caption: as AMPK, PI3K/AKT, and unfolded protein response lost rhythmicity with age (Figure 5A and **Table S6**)
Genes (77): CDKN2C, CPT2, CRK, DUSP7, E2F2, EFNA1, ELMO3, EPHX1, EZH1, FZD6, GNAI1, HDAC6, HSP90AB1, HSPA4L, HSPA5, INSIG1, LEP, MAP2K3, MAP2K6, MAP3K5, MAP3K6, MAPK12, MAPK14, MAPK15, NCSTN, NFIC, NGEF, NPR3, NR1H2, NUDT16, NUDT5, PABPC1, PALS1, PDGFC, PI4K2A, PIK3C3, PIK3R2, PIP4K2C, PLA2G12A, PLA2G5, PLA2G6, PLD1, PPM1H, PPP2R1B, PPP2R3A, PREX2, PRKACB, PRKAR2B, PRP4K, PSMD3, PTEN, RAB11B, RAC1, RASD2, RDX, RFC5, RHOBTB1, RHOC, RPS27L, SDC4, SGK1, SLC29A1, SLC2A4, SMO, SOS2, TFRC, TNFRSF10A, TNFSF15, TP53, TRPV4, TUBA4A, TUBB4B, TXNRD3, UGT8, WASF1, XPO1, YWHAZ

Column: NIHMS1870531-supplement-8.xlsx-YoungIPA-Unnamed_20
Caption: as AMPK, PI3K/AKT, and unfolded protein response lost rhythmicity with age (Figure 5A and **Table S6**)
Genes (74): CDKN2D, CREB1, CTNNB1, DUSP9, E2F6, EFNB1, FCGR2B, FGFR3, FKBP5, GCGR, GNA12, GRIN3A, HDAC11, HSP90B1, HSPA5, IFNLR1, LEP, MAP3K5, MAPK12, MAPK15, MED13, MED24, MMP15, MYCN, NFATC3, NR1H4, NUDT5, PDE1A, PDGFC, PI4K2A, PI4K2B, PIK3C3, PIK3R2, PIP4K2C, PLA2G5, PLA2G6, PLCB1, PNPLA3, PNRC1, PPARD, PPM1L, PPP2R3A, PPP2R5E, PRKAG3, PRKAR2B, PTEN, PTK2, RAB5B, RAC1, RAP1GAP, RASD2, RCAN3, RHOBTB1, RHOC, RHOT1, SFRP1, SGK1, SLC16A1, SLC29A3, SLC2A4, SMARCA2, SMARCA4, SMO, SOS2, SOX12, TNFRSF21, TNFSF10, TP53, TRADD, TUBA1C, TUBA8, WEE1, WNT5B, YWHAQ

Column: NIHMS1870531-supplement-8.xlsx-YoungIPA-Unnamed_21
Caption: as AMPK, PI3K/AKT, and unfolded protein response lost rhythmicity with age (Figure 5A and **Table S6**)
Genes (62): CRK, DUSP1, EDNRB, EIF4EBP2, EPM2A, FGFRL1, FZD6, GNA12, GNAI1, GSTM4, HDAC5, HLF, HSPA13, HSPH1, KRT8, MAP3K6, MAPK14, MED16, NAMPT, NCOA3, NOCT, NOX4, OGFR, PDE7B, PI4K2B, PIK3C3, PIK3R2, PLA2G6, PLCB1, PLCL2, PLD1, PPARG, PPM1H, PPM1L, PPP2R1B, PPP2R5E, PRKACB, PRKAG3, PRKAR2B, PTEN, PTGER3, PTK2, RAC1, RASD2, RHOC, RHOT1, RORC, SLC27A4, SMARCA4, SMO, SOS2, SREBF1, THRA, TNFSF10, TNFSF15, TNNC1, TP53, TUBA4A, TUBB2A, TXNRD1, UPP2, YWHAZ

Column: NIHMS1870531-supplement-8.xlsx-YoungIPA-Unnamed_22
Caption: as AMPK, PI3K/AKT, and unfolded protein response lost rhythmicity with age (Figure 5A and **Table S6**)
Genes (61): CTNNA2, DUSP9, EPHA1, FASN, FICD, FOXO1, FZD6, GCGR, GNAI1, HDAC6, HSPA4L, ITGA6, MAP2K3, MAPK12, MAPK15, MED24, MYLK3, NBN, NCOR1, NFATC3, NR1D1, PDE1A, PDE9A, PIK3C3, PIK3R2, PLCB1, PLCL2, PNPLA3, PPM1L, PPP2R1B, PPP2R3A, PRKACB, PRKAG3, PRKAR2B, PRR5, PSMD11, PTEN, PTK2, RAC1, RAE1, RAMP3, RASD2, RCAN3, RHOT1, SAT2, SEL1L, SREBF1, STX4, TAB2, TFRC, TIPARP, TNFSF15, TP53, TRDN, TUBA8, TUBB4B, UCP1, WARS1, WASF1, WNT5B, YWHAQ

Column: NIHMS1870531-supplement-8.xlsx-YoungIPA-Unnamed_23
Caption: as AMPK, PI3K/AKT, and unfolded protein response lost rhythmicity with age (Figure 5A and **Table S6**)
Genes (56): CTNNB1, EDNRB, EPHA7, FOXO1, FZD6, GCGR, GNAI1, GPR135, HERPUD1, HSPA5, IFNLR1, ITGA8, MAP2K6, MAPK14, MAPKAPK2, MMP15, NDRG1, NOX4, PENK, PER2, PIK3C3, PIK3R2, PIP4K2C, PKIG, PLCB1, PLCL2, PPARD, PPP2R1B, PPP2R3A, PPP2R5E, PRKACB, PRKAG3, PSMD2, PTEN, PTK2, RAC1, RAPGEF3, RASD2, RASGRP1, RHOBTB1, SLC2A2, SMO, SOS2, SREBF1, STXBP4, TEK, TP53, TRADD, TUBB2A, VPS18, WASF1, WEE1, WNT5B, XPO1, YWHAQ, YWHAZ

Column: NIHMS1870531-supplement-8.xlsx-YoungIPA-Unnamed_24
Caption: as AMPK, PI3K/AKT, and unfolded protein response lost rhythmicity with age (Figure 5A and **Table S6**)
Genes (45): E2F2, FICD, GNA12, GPR135, GPR137C, GRIN3A, H1-0, HSP90AA1, HSPH1, ITGA6, ITGB6, MKNK2, NBN, NCOA3, NECTIN3, NR1H2, PDCD4, PIK3R2, PIP4K2C, PLA2G12A, PLCB1, PLCL2, PLIN1, PPARG, PPM1H, PPP2R3A, PPP2R5E, PRKACB, PRKAR2B, PSMD3, RAC1, RASD2, RASGRP2, RDX, RHOBTB1, RHOC, SDC4, SH2D3C, SLC2A4, SOS2, SRD5A1, SREBF2, TUBB4B, WNT5B, YWHAZ

Column: NIHMS1870531-supplement-8.xlsx-YoungIPA-Unnamed_25
Caption: as AMPK, PI3K/AKT, and unfolded protein response lost rhythmicity with age (Figure 5A and **Table S6**)
Genes (43): E2F6, FOXO1, GNAI1, GPR137C, GPR146, HSP90AB1, ITGA8, ITGB6, KDELR1, MAPK14, MET, NCOR1, NFATC3, NFIL3, NR1H4, PDGFC, PLA2G5, PLCB1, PPARG, PPM1L, PPP2R5E, PRKACB, PRKAR2B, PRKN, PTEN, PTK2, RAC1, RAP1GAP, RASD2, RASGRP3, RCOR1, RDH10, RDX, RHOBTB1, RHOC, RHOT1, RPS27L, SLC2A5, SMO, SOS2, SURF1, TP53, UBXN4

Column: NIHMS1870531-supplement-8.xlsx-YoungIPA-Unnamed_26
Caption: as AMPK, PI3K/AKT, and unfolded protein response lost rhythmicity with age (Figure 5A and **Table S6**)
Genes (45): FADD, FZD6, GPR146, GPR85, HSP90B1, ITGB6, LEP, LIPE, MAP2K3, MMP15, NECTIN3, NFATC3, NPR3, PCGF2, PCK1, PDGFC, PIK3C3, PLA2G6, PLCL2, PPM1H, PPP2R1B, PPP2R5E, PRKACB, PRKAG3, PRKAR2B, PSMD11, PTEN, PTGER3, PTK2, PXYLP1, RAPGEF3, RASD2, RHOBTB1, RHOC, RHOT1, RPH3A, SCAND1, SCNN1A, SENP2, SFRP1, SLC16A10, SLC2A8, SOS2, TP53, WNT5B

Column: NIHMS1870531-supplement-8.xlsx-YoungIPA-Unnamed_27
Caption: as AMPK, PI3K/AKT, and unfolded protein response lost rhythmicity with age (Figure 5A and **Table S6**)
Genes (43): FOXO1, GCGR, GPR85, HCAR1, LEP, LIPE, MAFK, MAP2K6, MPPE1, NCK2, NR1D1, NTRK2, PCK1, PDK2, PGAM1, PIK3C3, PIK3R2, PPM1L, PPP2R3A, PRKAR2B, PSMD2, PTEN, RAC1, RAP1GAP, RASGRP1, RHOBTB1, RHOC, RHOT1, RNGTT, SCAND1, SCNN1A, SEC11A, SGK1, SLC2A4, SMARCA2, SMO, SOS2, TEK, TNFSF10, TP53, TSPAN4, TUBA1C, WASF1

Column: NIHMS1870531-supplement-8.xlsx-YoungIPA-Unnamed_28
Caption: as AMPK, PI3K/AKT, and unfolded protein response lost rhythmicity with age (Figure 5A and **Table S6**)
Genes (40): FZD6, GNA12, HCAR1, ITGA6, LPAR2, MAP2K3, MAPK12, MYLK3, NFATC3, NR1D2, PIK3C3, PIK3R2, POLR1B, PPARG, PPP2R1B, PSMD3, PTEN, PTK2, PXYLP1, RAC1, RAPGEF3, RASD2, RDX, RHOC, RHOT1, RPS27L, SGK1, SLC2A2, SMARCA4, SMO, SNW1, SOS2, STX16, THEM4, TNFSF15, TRADD, TUBA4A, TWF1, UBLCP1, WASF1

Column: NIHMS1870531-supplement-8.xlsx-YoungIPA-Unnamed_29
Caption: as AMPK, PI3K/AKT, and unfolded protein response lost rhythmicity with age (Figure 5A and **Table S6**)
Genes (34): GNA12, GNAI1, ITGA8, LPAR2, MAP2K6, MAPK12, MAPK14, NFATC3, NGEF, NTRK2, PIK3R2, PLCB1, PPARG, PPP2R3A, PPP2R5E, PRKACB, RAC1, RASD2, RGS12, RHOT1, RNGTT, RORC, SLC2A4, SLC3A2, SMO, SNW1, SOS2, SREBF1, STX16, STX4, TP53, TUBA8, UGT8, WNT5B

Column: NIHMS1870531-supplement-8.xlsx-YoungIPA-Unnamed_30
Caption: as AMPK, PI3K/AKT, and unfolded protein response lost rhythmicity with age (Figure 5A and **Table S6**)
Genes (30): GNAI1, GPR135, ITGB6, MAP3K5, MAPK14, MMP15, NTN4, PDE1A, PDGFC, PER1, PIK3C3, PLA2G12A, PLCL2, PPM1L, PRKACB, PRKAR2B, PTEN, RAPGEF3, SCNN1A, SLC2A5, SMURF2, SOS2, SYMPK, TAF9B, TP53, TUBB2A, UBLCP1, WNT5B, YWHAQ, ZBTB16

Column: NIHMS1870531-supplement-8.xlsx-YoungIPA-Unnamed_31
Caption: as AMPK, PI3K/AKT, and unfolded protein response lost rhythmicity with age (Figure 5A and **Table S6**)
Genes (28): GPR137C, HDAC11, LPAR2, MAP3K6, MAPK14, NOX4, NTRK2, ORAI1, PDE7B, PER2, PIK3C3, PIK3R2, PLA2G5, PPP2R1B, PPP2R5E, PRKACB, PRKAR2B, PTEN, PXYLP1, RASD2, SIRT7, SLC2A8, TP53, TUBA1C, TUBB4B, UBE2G1, VPS18, YWHAZ

Column: NIHMS1870531-supplement-8.xlsx-YoungIPA-Unnamed_32
Caption: as AMPK, PI3K/AKT, and unfolded protein response lost rhythmicity with age (Figure 5A and **Table S6**)
Genes (23): GPR146, HDAC5, MAP2K3, MAPK12, PDE9A, PDGFC, PER3, PIK3C3, PIK3R2, PLA2G6, PLCB1, PPP2R3A, PRKAG3, PTEN, PTK2, RAB5B, RNGTT, SOS2, SREBF1, STX16, TUBA4A, UBE2G2, WIPI1

Column: NIHMS1870531-supplement-8.xlsx-YoungIPA-Unnamed_33
Caption: as AMPK, PI3K/AKT, and unfolded protein response lost rhythmicity with age (Figure 5A and **Table S6**)
Genes (19): GPR85, HDAC6, MAP2K6, MAPK14, PHKG2, PIK3C3, PIK3R2, PLAU, PLCB1, PLCL2, PPP2R5E, PRKAR2B, PXYLP1, RAC1, TIMM17A, TUBA8, UBE2L3, UBLCP1, YWHAQ

Column: NIHMS1870531-supplement-8.xlsx-YoungIPA-Unnamed_34
Caption: as AMPK, PI3K/AKT, and unfolded protein response lost rhythmicity with age (Figure 5A and **Table S6**)
Genes (18): GRK6, ITGA6, MAPK12, MAPKAPK2, PIK3R2, PLCB1, PLCL2, PPARG, PPAT, PPM1L, PRKACB, PTEN, RASD2, RNGTT, TOMM20, TUBB2A, UBE2Q1, YWHAZ

Column: NIHMS1870531-supplement-8.xlsx-YoungIPA-Unnamed_35
Caption: as AMPK, PI3K/AKT, and unfolded protein response lost rhythmicity with age (Figure 5A and **Table S6**)
Genes (19): HCAR1, ITGA8, MAPK15, MKNK2, PLAU, PLCB1, PLCL2, PPM1E, PPP2R1B, PRKACB, PRKAR2B, RASD2, RASGRP1, RHOBTB1, STIP1, TP53, TUBB4B, UBLCP1, UCHL1

Column: NIHMS1870531-supplement-8.xlsx-YoungIPA-Unnamed_36
Caption: as AMPK, PI3K/AKT, and unfolded protein response lost rhythmicity with age (Figure 5A and **Table S6**)
Genes (18): ITGB6, LPAR2, MPPE1, MYH14, PLCL2, PPM1H, PPP2R3A, PRKACB, PRKAG3, PRKN, PTGER3, RASGRP2, RHOC, RING1, SOS2, TUBA1C, TXNRD1, USO1

Column: NIHMS1870531-supplement-8.xlsx-YoungIPA-Unnamed_37
Caption: as AMPK, PI3K/AKT, and unfolded protein response lost rhythmicity with age (Figure 5A and **Table S6**)
Genes (15): MAP2K3, MYLK3, NFATC3, PPM1L, PPP2R5E, PRKACB, PRKAR2B, PTEN, RAC1, RASD2, RHOT1, SOS2, TP53, TUBA4A, USP10

Column: NIHMS1870531-supplement-8.xlsx-YoungIPA-Unnamed_38
Caption: as AMPK, PI3K/AKT, and unfolded protein response lost rhythmicity with age (Figure 5A and **Table S6**)
Genes (14): MAP2K6, MYO5C, PDE1A, PPM1M, PRKACB, PRKAR2B, PTEN, PTK2, RASD2, SMO, STX16, TUBA8, USP2, YPEL3

Column: NIHMS1870531-supplement-8.xlsx-YoungIPA-Unnamed_39
Caption: as AMPK, PI3K/AKT, and unfolded protein response lost rhythmicity with age (Figure 5A and **Table S6**)
Genes (13): MAP3K5, PDE7B, PIK3C3, PPP2R1B, PRKAR2B, PTK2, RASD2, RORA, SGK1, SOS2, STXBP2, USP21, XPA
